Paper: PMC12739555
Source: Rummagene, which extracts columns of genes from supplementary tables. Genes are given as human symbols even where the study used another organism, and not in the table's order.

Column: DataSheet1.docx-0-Fibroblast
Genes (5): NGFR COL11A1 C5AR2 NECTIN1 THY1
